Paper: PMC4422407
Source: Rummagene, which extracts columns of genes from supplementary tables. Genes are given as human symbols even where the study used another organism, and not in the table's order.

Column: 13742_2015_57_MOESM5_ESM.xlsx-Data5-2-Unnamed_5
Genes (138): ATM, ATR, AURKB, AURKC, BMPR1B, BRSK2, CAMKK1, CAMKK2, CDC7, CDK1, CDK2, CDK20, CDK3, CDK4, CDK5, CDK6, CDK7, CDK8, CDK9, CHUK, CIT, CLK1, CLK2, CLK4, CSF1R, CSK, DAPK1, DAPK3, DMPK, DYRK1A, DYRK1B, DYRK3, EGFR, EIF2AK1, EIF2AK2, EIF2AK3, ERBB2, FRK, GRK2, GRK3, GRK4, GRK5, GRK6, GSK3A, GSK3B, HIPK2, IGF1R, IKBKB, IKBKE, ILK, IRAK1, ITK, JAK1, LATS1, LATS2, LRRK2, MAP2K1, MAP2K4, MAP2K6, MAP2K7, MAP3K1, MAP3K10, MAP3K11, MAP3K20, MAP3K3, MAP3K6, MAP4K1, MAPK1, MAPK15, MAPK3, MAPK7, MAPK8, MAPK9, MAPKAPK2, MAPKAPK5, MARK2, MARK3, MELK, MST1, MYLK, NEK1, NEK11, NEK2, NEK6, NEK9, NLK, PAK1, PAK2, PAK4, PAK5, PASK, PBK, PDK1, PDK2, PKD1, PKD2, PKN1, PLK1, PLK2, PLK3, PLK4, PRKCA, PRKCB, PRKCD, PRKCE, PRKCG, PRKCI, PRKG1, PRKG2, PTK2, RIPK2, ROCK1, ROCK2, RPS6KA3, RPS6KA5, RPS6KB2, SGK1, SIK2, SMG1, SRPK1, STK10, STK11, STK24, STK26, STK3, STK38L, STK39, TAF1, TBK1, TEC, TGFBR1, TTK, TXK, UHMK1, VRK1, WNK1, YES1, ZAP70

Column: 13742_2015_57_MOESM6_ESM.xlsx-Data6-Data_6_Evolutionary_expansions_of_kinase_groups
Genes (371): AAK1, ABL1, ABL2, ACVR1, ACVR1B, ACVR1C, ACVR2A, ACVR2B, ACVRL1, AKT1, AKT2, AKT3, ALK, AMHR2, ARAF, ATM, ATR, AURKA, AURKB, AURKC, BAZ1B, BCKDK, BCR, BLK, BLVRA, BMPR1A, BMPR1B, BMPR2, BMX, BRAF, BRD4, BRSK1, BRSK2, BTK, BUB1, CAMK1, CAMK1G, CAMK2A, CAMK2B, CAMK2D, CAMK2G, CAMK4, CAMKK1, CAMKK2, CASK, CDC42BPA, CDC42BPB, CDC42BPG, CDC7, CDK1, CDK10, CDK11A, CDK11B, CDK14, CDK16, CDK19, CDK2, CDK20, CDK3, CDK4, CDK5, CDK6, CDK7, CDK8, CDK9, CDKL5, CHEK1, CHEK2, CHUK, CILK1, CIT, CLK1, CLK2, CLK4, CSF1R, CSK, CSNK1A1, CSNK1A1L, CSNK1D, CSNK1E, CSNK1G1, CSNK1G2, CSNK2A1, CSNK2A2, DAPK1, DAPK2, DAPK3, DCLK1, DMPK, DYRK1A, DYRK1B, DYRK2, DYRK3, EEF2K, EGFR, EIF2AK1, EIF2AK2, EIF2AK3, EIF2AK4, EPHA1, EPHA10, EPHA2, EPHA3, EPHA4, EPHA5, EPHA6, EPHA7, EPHA8, EPHB1, EPHB2, EPHB3, EPHB4, EPHB6, ERBB2, ERBB3, ERBB4, FER, FES, FGFR1, FGFR2, FGFR3, FGFR4, FGR, FLT1, FLT3, FLT4, FRK, FYN, GRK1, GRK2, GRK3, GRK4, GRK5, GRK6, GSK3A, GSK3B, GTF2F1, HASPIN, HCK, HIPK1, HIPK2, HIPK3, IGF1R, IKBKB, IKBKE, ILK, INSR, IRAK1, IRAK2, IRAK3, IRAK4, ITK, JAK1, JAK2, JAK3, KDR, KIT, KSR1, KSR2, LATS1, LATS2, LCK, LIMK1, LIMK2, LMTK2, LRRK1, LRRK2, LYN, MAP2K1, MAP2K2, MAP2K3, MAP2K4, MAP2K5, MAP2K6, MAP2K7, MAP3K1, MAP3K10, MAP3K11, MAP3K12, MAP3K13, MAP3K14, MAP3K2, MAP3K20, MAP3K3, MAP3K4, MAP3K5, MAP3K6, MAP3K7, MAP3K8, MAP3K9, MAP4K1, MAP4K2, MAP4K3, MAP4K5, MAPK1, MAPK10, MAPK11, MAPK12, MAPK13, MAPK14, MAPK15, MAPK3, MAPK4, MAPK6, MAPK7, MAPK8, MAPK9, MAPKAPK2, MAPKAPK5, MARK1, MARK2, MARK3, MARK4, MATK, MELK, MERTK, MET, MKNK1, MKNK2, MLKL, MOK, MOS, MST1R, MTOR, MUSK, MYLK, MYLK2, NEK1, NEK11, NEK2, NEK6, NEK9, NLK, NTRK1, NTRK2, NUAK1, NUAK2, OXSR1, PAK1, PAK2, PAK3, PAK4, PAK5, PAK6, PASK, PBK, PDGFRA, PDGFRB, PDK1, PDK2, PDK3, PDK4, PDPK1, PHKG1, PIM1, PIM2, PIM3, PINK1, PKDCC, PKMYT1, PKN1, PKN2, PKN3, PLK1, PLK2, PLK3, PLK4, PNCK, PRKAA1, PRKAA2, PRKACA, PRKACB, PRKCA, PRKCB, PRKCD, PRKCE, PRKCG, PRKCH, PRKCI, PRKCQ, PRKCZ, PRKD1, PRKD2, PRKD3, PRKDC, PRKG1, PRKG2, PRKX, PRP4K, PTK2, PTK2B, PTK6, RAF1, RET, RIPK1, RIPK2, RIPK3, RIPK4, ROCK1, ROCK2, RPS6KA1, RPS6KA2, RPS6KA3, RPS6KA4, RPS6KA5, RPS6KB1, RPS6KB2, RSKR, SGK1, SGK2, SGK3, SIK1, SIK2, SLK, SMG1, SRC, SRPK1, SRPK2, SRPK3, STK10, STK11, STK16, STK17A, STK17B, STK24, STK25, STK26, STK3, STK38, STK38L, STK39, STK4, STK40, SYK, TAF1, TBK1, TEC, TEK, TESK1, TESK2, TGFBR1, TGFBR2, TIE1, TLK1, TLK2, TNIK, TNK2, TNNI3K, TP53RK, TRPM6, TRPM7, TSSK2, TSSK3, TSSK4, TTBK1, TTK, TTN, TXK, TYK2, UHMK1, ULK1, ULK3, VRK1, VRK2, VRK3, WEE1, WNK1, WNK3, WNK4, YES1, ZAP70

Column: 13742_2015_57_MOESM4_ESM.xlsx-Data4-2-Data_4-2_Relationships_between_the_phosphorylation_motifs_and_their_respective_protein_kinases
Genes (1716): AAK1, AARS2, AATF, ABCA1, ABCB1, ABCC1, ABCC9, ABCF1, ACAP1, ACE, ACLY, ACO1, ACO2, ACP1, ACTA1, ACTG2, ACTN1, ACTN4, ADAM12, ADAM17, ADAP1, ADCY1, ADCY2, ADCY3, ADCY6, ADD1, ADD2, ADD3, ADRA1B, ADRB1, ADRB2, AEBP1, AFAP1, AFAP1L2, AGTR2, AHCTF1, AHCYL1, AHNAK, AHSG, AICDA, AIMP1, AIP, AIRE, AJUBA, AKAP11, AKAP12, AKAP13, AKAP9, AKIRIN2, AKT1S1, ALDH5A1, ALDOA, ALK, ALYREF, AMOT, AMPH, ANKLE2, ANKRD17, ANKRD2, ANKRD28, ANP32A, ANP32B, ANXA1, ANXA2, AP2B1, APC, APEX1, APLF, APLP2, APOBEC3G, APP, APPL1, APTX, AQP1, AQP2, AQP4, AQP5, AQP9, AR, ARAF, ARAP1, ARAP3, ARC, ARFGEF1, ARFIP1, ARHGAP19, ARHGAP22, ARHGAP24, ARHGAP26, ARHGAP29, ARHGAP33, ARHGAP35, ARHGAP5, ARHGEF1, ARHGEF17, ARHGEF2, ARHGEF7, ARID1A, ARNT, ARPC1B, ARPC5, ARPP19, ARPP21, ARRB1, ASAP1, ASB2, ASCL1, ASIC1, ASIC3, ATG2B, ATIC, ATM, ATN1, ATP1A1, ATP2A2, ATP2B2, ATP2B4, ATP4A, ATP5PF, ATP6V1A, ATR, ATRIP, ATXN1, ATXN3, AURKB, AURKC, AVPR2, BACC1, BACH2, BAD, BAG3, BAG6, BANF1, BARD1, BAZ1A, BAZ1B, BBC3, BCAR1, BCL2, BCLAF1, BDKRB2, BEST1, BLM, BLNK, BLVRA, BMAL1, BMF, BOD1L1, BORA, BRAF, BRCA1, BRCA2, BRD9, BRF1, BRSK1, BRSK2, BTG1, BTG2, BUD13, C1QBP, C1R, C9orf40, CA9, CAAP1, CABLES1, CABP4, CABS1, CABYR, CACNA1B, CACNA1C, CACNA1D, CACNA1H, CACNA1S, CACNB1, CACNB2, CAD, CADPS, CAMK1D, CAMK2A, CAMK2B, CAMK2D, CAMKK1, CAMKK2, CAMSAP1, CAMSAP2, CAPZA1, CARD11, CARD9, CASK, CASKIN1, CAVIN1, CAVIN2, CBX3, CBX4, CC2D1A, CCAR2, CCDC6, CCDC80, CCDC82, CCDC86, CCDC88A, CCNA2, CCNB1, CCND1, CCND2, CCND3, CCNE1, CCNH, CCNL2, CCNT1, CCR2, CCR5, CCT2, CD163L1, CD19, CD226, CD247, CD300LB, CD300LF, CD33, CD34, CD3E, CD3G, CD4, CD44, CD5, CDC42BPA, CDC42BPB, CDC42EP2, CDC5L, CDC7, CDCA5, CDCA7, CDCP1, CDH1, CDH2, CDH5, CDK1, CDK11B, CDK13, CDK16, CDK2, CDK4, CDK5, CDK5R1, CDK5R2, CDK7, CDK9, CDKN1C, CDKN2D, CDT1, CDX2, CEACAM1, CEBPA, CEBPB, CELF1, CENPA, CENPE, CENPF, CEP170, CEP170B, CEP250, CEP55, CERT1, CETN2, CFLAR, CFTR, CHCHD3, CHD4, CHFR, CHN2, CHUK, CIITA, CILK1, CKAP2, CKB, CKM, CLASP2, CLCN3, CLIC5, CLK2, CLK3, CLOCK, CLSPN, CLTB, CLTC, CNOT12, CNOT2, CNTROB, COBLL1, COL17A1, COL4A3, COP1, COPS6, CP, CPAP, CPEB1, CREB1, CREM, CRMP1, CRTC2, CRY1, CRY2, CRYAB, CSF1R, CSF2RB, CSK, CSN2, CSNK2A1, CSPG4, CTCF, CTDP1, CTLA4, CTNNA1, CTNNB1, CTNND1, CTNND2, CTPS1, CTPS2, CTR9, CTTNBP2NL, CUX1, CWC25, CXCR4, CYBA, CYLD, CYP17A1, CYP19A1, CYP2B6, CYP3A4, DAB1, DAB2, DAB2IP, DACT1, DAG1, DAP, DAP3, DAPK1, DAPK3, DAPP1, DAZAP1, DBF4, DBI, DBN1, DBNL, DCC, DCLK1, DCP1A, DDA1, DDHD1, DDI2, DDIT3, DDR2, DDX18, DDX19A, DDX19B, DDX24, DDX3X, DDX47, DDX5, DDX52, DEK, DENND2B, DENND4C, DES, DGKA, DGKD, DGKG, DHX38, DIXDC1, DLC1, DLG1, DLG2, DLG5, DLGAP1, DLGAP2, DLGAP3, DLGAP5, DLX5, DMAP1, DMBT1, DMTN, DNAJC1, DNAJC30, DNAJC5, DNM2, DNMT1, DOCK1, DOCK7, DPYSL2, DPYSL3, DRD1, DRD3, DRG2, DSN1, DTNB, DUOX1, DUSP1, DUSP16, DUSP3, DUSP5, DUSP8, DUT, DVL1, DVL2, DYNC1I2, DYNC1LI1, DYNLRB1, DYRK1A, DYRK2, DYRK3, E2F1, E2F3, E2F4, E2F5, E2F6, ECE1, ECT2, EDC3, EEA1, EFHD2, EFNB1, EGFR, EGLN2, EHMT2, EIF2AK1, EIF2AK2, EIF2AK3, EIF2S1, EIF4A3, ELF3, ELF4, ELK1, ELK3, ELL, ELMO1, EMD, EML3, ENG, ENOX2, EP300, EPB41L3, EPRS1, EPS15, EPS8, ERAL1, ERBB2, ERBB3, ERBB4, ERCC6, ERCC6L, ERF, ERRFI1, ESR1, ESYT1, ETV1, ETV3, ETV5, EWSR1, EXOC7, EXOSC9, EYA3, EZH2, F2RL3, F3, FADD, FAF1, FAM168B, FANCA, FANCD2, FANCE, FANCG, FANCI, FARSA, FBXO31, FBXO4, FBXO43, FBXO5, FBXW7, FEN1, FETUB, FGA, FGF2, FGFBP1, FGFR1, FGFR2, FGFR3, FGFR4, FHIT, FHOD1, FIP1L1, FKBP9, FLII, FLNA, FLNC, FLOT1, FLT1, FLT3, FLT4, FMR1, FOXA2, FOXC1, FOXG1, FOXK1, FOXK2, FOXM1, FOXO1, FOXO3, FOXO4, FOXP3, FRAT1, FRK, FSAF1, FSHR, FURIN, FXR1, FXYD1, FYB1, FZR1, G3BP1, G6PD, GABBR2, GABRA1, GABRB1, GABRB2, GABRB3, GABRG2, GANAB, GAP43, GAPDH, GAPVD1, GATA1, GATA2, GATA3, GATA4, GATA6, GATAD2A, GBF1, GCM1, GCSAM, GEM, GFAP, GFPT2, GIGYF2, GIT1, GIT2, GKAP1, GLI1, GLI2, GLI3, GLP1R, GLRB, GLUD1, GMFB, GMPS, GNA15, GNMT, GOLGA3, GOLGA4, GORASP1, GORASP2, GPHN, GPM6A, GPS1, GPSM2, GRB7, GRIN1, GRIN2A, GRIN2B, GRIN2C, GRK1, GRK2, GRK5, GRK6, GRK7, GSK3A, GSK3B, GSTA4, GSTP1, GTF2A1, GTF2F1, GTF2I, GTF3C1, GTSE1, GUCA1B, GUCY1A1, GUCY1B1, GUCY2C, GYS1, H1-1, H1-2, H1-4, H1-5, H2AX, H2BC21, H3-3A, HABP4, HAND1, HAS2, HBP1, HCN2, HCN4, HCRTR1, HDAC1, HDAC2, HDAC3, HDAC4, HDAC5, HDAC6, HDAC7, HDAC8, HDAC9, HDLBP, HES1, HES6, HHEX, HIF1A, HIRA, HIVEP1, HK2, HLA-A, HMG20A, HMGA1, HMGA2, HMGCS1, HMGN1, HMGN2, HMGN5, HMOX1, HNF1A, HNRNPUL1, HOXA9, HOXB6, HOXB7, HRH1, HSF1, HSP90AA1, HSP90AB1, HSP90B1, HSPA9, HSPB8, HSPH1, HTRA2, HUWE1, HVCN1, IBTK, ICAM3, ID3, IDI1, IER3, IFI16, IFNAR1, IGF1R, IGF2BP1, IGF2R, IGFBP3, IKBKB, IKBKG, IL16, IL2RA, IL2RB, IL7R, ILK, ILRUN, IMPDH2, INCA1, INCENP, INO80E, INPP5D, IP6K2, IQGAP1, IRAK1, IRAK1BP1, IRAK4, IREB2, IRF3, IRF4, IRF5, IRF7, IRS1, IRS2, ISCU, ITCH, ITGA4, ITGB1, ITGB1BP1, ITGB2, ITGB3, ITGB3BP, ITGB4, ITGB5, ITGB7, ITIH4, ITK, ITPKA, ITPR1, ITPR2, ITPR3, IWS1, JAK1, JAK2, JAK3, JDP2, JPH2, JUP, KARS1, KAT7, KATNA1, KCNB1, KCNE1, KCNE3, KCNH2, KCNIP3, KCNJ1, KCNJ12, KCNJ13, KCNJ2, KCNJ3, KCNJ4, KCNJ5, KCNJ8, KCNK10, KCNK18, KCNK3, KCNK9, KCNMA1, KCNN2, KCNN4, KCNQ1, KDELR1, KDM2A, KDR, KHDRBS1, KHDRBS3, KHSRP, KIF11, KIF17, KIF20B, KIF22, KIF23, KIF2C, KIF5B, KIFC1, KIR3DL1, KIRREL1, KIZ, KLC1, KLC2, KLF5, KMT2A, KMT2E, KMT5A, KNL1, KPNA2, KRT17, KRT18, KRT19, KRT20, KSR1, L1CAM, LAMC1, LASP1, LAT, LAT2, LATS1, LATS2, LBR, LCP2, LDHA, LEF1, LIFR, LIG1, LIG3, LIME1, LIMK1, LIMK2, LIPE, LLGL1, LLGL2, LMO7, LPCAT1, LPCAT2, LPP, LPXN, LRCH3, LRP1, LRP4, LRP6, LRPAP1, LRRC4C, LRRC7, LRRK2, LRWD1, LSP1, LTB4R, LTB4R2, LY96, LYL1, MACF1, MAD1L1, MAF1, MAOA, MAP1A, MAP1B, MAP1LC3A, MAP1LC3B, MAP2, MAP2K1, MAP2K2, MAP2K4, MAP2K5, MAP2K6, MAP3K1, MAP3K11, MAP3K2, MAP3K20, MAP3K3, MAP3K5, MAP4, MAP4K1, MAP7, MAP9, MAPK1, MAPK10, MAPK15, MAPK3, MAPK7, MAPK8, MAPK8IP1, MAPK8IP3, MAPK9, MAPKAPK2, MAPKAPK5, MAPRE3, MARCKS, MARK1, MARK2, MARK3, MARK4, MAST1, MAST2, MAST4, MAT1A, MAX, MAZ, MBD3, MBD4, MBP, MC4R, MCAM, MCL1, MCM2, MCM3, MCM3AP, MCM4, MCM7, MCRIP1, MCTS1, MCU, MDC1, MDH1, MDM2, MDM4, MED1, MEF2A, MEF2C, MEF2D, MEGF10, MELK, METTL1, MINK1, MIP, MISP, MKLN1, MME, MMP14, MMP2, MOB1A, MOB1B, MPHOSPH10, MPZL1, MRE11, MRPS18B, MRTFA, MST1, MSX2, MTA1, MTA2, MTHFD1L, MTSS1, MUC1, MYBPC3, MYCBP2, MYCL, MYH10, MYH11, MYH2, MYH9, MYL7, MYL9, MYLK, MYLK2, MYO5A, MYO9B, MYOCD, MYOG, NABP2, NACA, NCAM1, NCAPG, NCAPH, NCBP1, NCF1, NCOA3, NCOR1, NCOR2, NCSTN, NDC80, NDE1, NDEL1, NDFIP2, NDRG1, NDRG2, NDUFS3, NDUFS4, NEDD1, NEDD4L, NEFH, NEFL, NEFM, NEK11, NEK2, NEK9, NELFA, NELFE, NEUROD1, NFAT5, NFATC1, NFATC2, NFATC3, NFATC4, NFE2, NFE2L1, NFIL3, NFRKB, NGEF, NGFR, NHEJ1, NHERF1, NHS, NIBAN1, NIFK, NKX2-1, NKX2-5, NKX3-1, NLRC4, NMNAT1, NMT1, NOB1, NOLC1, NOS1, NOS3, NOSIP, NOXA1, NPAT, NPHP1, NPHS1, NPM1, NPR3, NR0B2, NR1D1, NR1I2, NR1I3, NR2C1, NR2F6, NR4A2, NR5A2, NREP, NRGN, NRIP1, NSD2, NSF, NSFL1C, NSMF, NSUN2, NUCKS1, NUCLEOLIN, NUMB, NUMBL, NUP107, NUP133, NUP153, NUP188, NUP210, NUP214, NUP50, NUP98, NUSAP1, NYAP2, OAZ2, OGA, OGFR, OGT, OPN4, OPRD1, OPRK1, OPTN, ORAI1, ORC1, ORC2, ORC6, OSBP, OSBPL11, OSBPL9, OSR1, PABIR1, PACS1, PACS2, PACSIN1, PAH, PAICS, PAK1, PAK2, PAK3, PAK4, PAK6, PAM, PAPOLA, PARD3, PARK7, PARN, PARP1, PARP10, PATL1, PAX3, PAX6, PBK, PCGF6, PCNT, PCYT1A, PDC, PDCD10, PDCD4, PDCD5, PDE11A, PDE1A, PDE3A, PDE3B, PDE4A, PDE4B, PDE5A, PDE6G, PDGFRA, PDGFRB, PDHA1, PDHA2, PDIA3, PDIA6, PDK1, PDLIM2, PDLIM4, PDS5B, PDX1, PDXDC1, PDZK1, PEA15, PEBP1, PECAM1, PELI1, PELP1, PFKFB1, PFKFB2, PFKFB3, PFKL, PFKM, PFKP, PGAM1, PGM5, PGRMC1, PHB1, PHF14, PHF2, PHF20, PHF6, PHF8, PHKA1, PHKG1, PHLDA1, PHLDB1, PHLDB2, PHLPP1, PHOX2A, PI4KB, PIAS1, PIAS2, PICK1, PIK3C2A, PIK3C3, PIK3R1, PIKFYVE, PIMREG, PIN4, PINK1, PINX1, PIP4K2A, PIP4K2B, PIP5K1B, PIP5K1C, PITPNA, PITPNB, PITPNM1, PITX2, PJA2, PKD1, PKD2, PKLR, PKM, PKN1, PKN2, PLCB1, PLCB3, PLCD1, PLCG1, PLCG2, PLCL1, PLD1, PLD2, PLEK, PLK1, PLK4, PLRG1, PLSCR1, PLSCR3, PLXNB1, PMAIP1, PML, POLD3, POLDIP3, POLH, POLL, POLM, POLR1G, POLR2A, POLR2F, POP4, POU1F1, PPARA, PPARG, PPHLN1, PPM1J, PPME1, PPP1CA, PPP1CC, PPP1R12A, PPP1R12B, PPP1R12C, PPP1R14A, PPP1R14B, PPP1R14C, PPP1R14D, PPP1R16B, PPP1R17, PPP1R1A, PPP1R1B, PPP1R1C, PPP1R2, PPP1R3A, PPP1R3C, PPP1R8, PPP2R5A, PPP2R5C, PPP2R5D, PRC1, PRDX1, PRDX2, PRDX6, PRKACA, PRKCA, PRKCB, PRKCD, PRKCE, PRKCI, PRKDC, PRKG1, PRKG2, PRKN, PRL, PRMT5, PROM1, PROSER2, PRPF19, PRPF3, PRPF31, PRPH, PRR5, PRRC2A, PRRC2B, PSEN1, PSEN2, PSIP1, PSMC5, PSMD1, PTEN, PTGIR, PTK2, PTPN1, PTPN12, PTPN13, PTPN22, PTPN3, PTPN5, PTPN6, PTPRA, PTPRC, PTS, PTTG2, PXN, PYCR1, PYCR2, PYGB, PYGM, QTRT1, RABEP1, RAC1, RACGAP1, RACK1, RAD18, RAF1, RAG2, RAI1, RAI14, RALBP1, RALY, RANBP3, RAPGEF2, RAPH1, RARA, RARG, RASA1, RASGRP2, RASSF1, RBCK1, RBFOX2, RBM14, RBM26, RBM27, RBM3, RBM4, RBM42, RBM8A, RBMX, RBSN, RC3H1, RCAN1, RCC1, RCHY1, RCN2, RCN3, REL, RELL1, REPS2, REV3L, REXO1, RFC1, RFWD3, RGCC, RGPD3, RGPD4, RGPD8, RGS10, RGS14, RGS16, RGS19, RGS2, RGS4, RGS5, RGS7, RGS9, RIC8A, RIF1, RIGI, RIMS1, RIPK1, RIPK2, RIPK3, RIPOR1, RND3, RNF11, RNF20, RNF40, RNPS1, ROBO1, ROCK2, RPL11, RPL12, RPL13, RPL13A, RPL19, RPL21, RPL8, RPLP2, RPN1, RPRD1B, RPS10, RPS19, RPS27, RPS27L, RPS3, RPS6KA3, RPS6KA4, RPS6KA5, RRAD, RRM2, RRP12, RUFY1, RUNX1, RUNX2, RUNX3, RXRA, RYR1, RYR2, S100A9, S100B, S1PR1, SAFB, SAFB2, SAMHD1, SAT1, SAV1, SCAF11, SCML2, SCN10A, SCN2A, SCN5A, SCN8A, SDC2, SDHA, SEC14L2, SENP2, SERPINA1, SERPINF1, SETDB1, SF1, SF3B1, SF3B2, SGK1, SGK2, SGK3, SGO1, SH2B3, SH2D4A, SH3BP2, SH3BP4, SH3BP5, SH3GL1, SH3GLB1, SH3PXD2B, SH3RF1, SHANK1, SHANK3, SHOX, SIAH1, SIAH2, SIK2, SIPA1L1, SIRT1, SIRT2, SKAP1, SKAP2, SKI, SKP2, SLAIN2, SLAMF1, SLBP, SLC12A1, SLC12A2, SLC12A3, SLC12A5, SLC18A2, SLC18A3, SLC1A1, SLC1A6, SLC22A1, SLC23A2, SLC24A2, SLC25A4, SLC28A2, SLC2A2, SLC2A4, SLC38A3, SLC3A2, SLC4A1, SLC4A4, SLC6A2, SLC6A3, SLC6A6, SLC9A1, SLC9A3, SLC9A5, SLN, SLTM, SLX4, SLX9, SMARCC2, SMC3, SMCR8, SMTNL1, SNAP23, SNAP25, SNAPIN, SNCA, SNCAIP, SNED1, SNRK, SNTA1, SNX2, SOCS3, SORBS3, SOS1, SOX2, SOX9, SP1, SP3, SP7, SPAG5, SPAG9, SPDL1, SPEN, SPHK1, SPHK2, SPR, SPRY2, SPTAN1, SPTBN1, SPTLC1, SQSTM1, SREBF2, SRF, SRI, SRPK1, SRPK2, SRRM2, SRRT, SRSF1, SRSF11, SRSF5, SRSF9, SSB, SSBP1, SSBP3, SSH1, SSH3, SSR1, SSRP1, SSTR2, STAP2, STAT1, STAT3, STAT4, STAT5A, STAT5B, STAT6, STC2, STIM1, STING1, STIP1, STK10, STK11, STK17B, STK24, STK3, STK38L, STMN1, STMN2, STRADA, STRAP, STX1A, STX1B, STXBP1, STXBP4, STXBP5, SUDS3, SUFU, SUGP2, SUGT1, SULT4A1, SUN2, SUPT16H, SUPT5H, SUPT6H, SUPV3L1, SVIL, SWAP70, SYN1, SYN2, SYN3, SYNJ1, SYNJ2, SYNM, SYT1, SYT12, SYT2, SYTL1, SZT2, TAB1, TACC1, TACC3, TACSTD2, TAF3, TAGLN, TAL1, TAL2, TANC1, TBC1D1, TBC1D10B, TBC1D23, TBC1D4, TBCE, TBL1XR1, TBX21, TBXA2R, TCF3, TCF7L2, TCOF1, TDP1, TDP2, TEAD1, TEC, TEK, TELO2, TERF1, TERF2IP, TERT, TESK1, TEX14, TFAM, TFCP2, TFDP1, TFEB, TFG, TFPI, TFPT, TGFBR1, TGFBR2, TGM2, TH, THOP1, TICRR, TIE1, TINF2, TIRAP, TJP2, TKT, TLE1, TLK1, TLK2, TLR4, TLR5, TMOD1, TMPO, TNFAIP1, TNFRSF1A, TNKS, TNNI3, TNNT2, TNNT3, TOB1, TOP1, TOP2A, TOP2B, TOPBP1, TOPORS, TOR1AIP1, TP53RK, TPH1, TPH2, TPP1, TPPP, TPR, TPX2, TRAF1, TRAF2, TRAF4, TRHR, TRIM24, TRIM28, TRIM32, TRIO, TRIP12, TRIP6, TRPC3, TRPC6, TRPC7, TRPM4, TRPM8, TRPV1, TRPV4, TRPV5, TRPV6, TSC1, TSC2, TSKS, TSPY1, TSPYL2, TSR1, TSSK3, TSSK4, TTC3, TTC5, TTK, TUBA1C, TUBB, TUBB3, TUBG1, TUT1, TWIST1, TXK, TXN, TYMS, TYR, U2AF2, UBA1, UBAP2, UBAP2L, UBE2A, UBE2I, UBE2O, UBE2R2, UBR4, UBR5, UBTF, UBXN1, UBXN2B, UGDH, UGT1A7, UHRF1, UIMC1, ULK1, ULK3, UNC5C, UNG, UPF1, USF1, USP1, USP10, USP14, USP15, USP16, USP28, USP34, USP8, UTP3, UTRN, VAMP2, VANGL2, VASP, VAV1, VAV2, VAV3, VCP, VDR, VHL, VIPAS39, VRK1, VTN, WAS, WASF1, WASF2, WASL, WDR77, WEE2, WIPF1, WIPI2, WIZ, WNK1, WNK4, WRN, WT1, WWC1, WWOX, XBP1, XIAP, XPA, XRCC1, XRCC4, XRN2, YAP1, YBX1, YBX2, YES1, YY1, ZAP70, ZBED3, ZBTB11, ZBTB16, ZBTB2, ZBTB4, ZC3H11A, ZC3H12A, ZC3H18, ZC3H4, ZC3HAV1, ZC3HC1, ZHX1, ZIC2, ZMYM2, ZMYM3, ZNF148, ZNF224, ZNF395, ZNF420, ZNF609, ZNF638, ZNF692, ZNF768, ZSCAN5A

Column: 13742_2015_57_MOESM4_ESM.xlsx-Data4-2-Unnamed_4
Genes (217): ACVR1B, ALK, ARAF, ATM, ATR, AURKB, AURKC, BCKDK, BLVRA, BMPR1B, BRAF, BRD4, BRSK2, CAMK1G, CAMK2A, CAMK2B, CAMK2D, CAMK2G, CAMKK1, CAMKK2, CASK, CDC42BPA, CDC7, CDK1, CDK16, CDK19, CDK2, CDK20, CDK3, CDK4, CDK5, CDK6, CDK7, CDK8, CDK9, CHUK, CILK1, CIT, CLK1, CLK2, CLK4, CSF1R, CSK, CSNK2A1, CSNK2A2, DAPK1, DAPK3, DCLK1, DYRK1A, DYRK1B, DYRK2, DYRK3, EGFR, EIF2AK1, EIF2AK2, EIF2AK3, EIF2AK4, ERBB2, ERBB4, FGFR1, FGFR2, FGFR3, FGFR4, FLT1, FLT3, FRK, GCK, GRK1, GRK2, GRK3, GRK4, GRK5, GRK6, GSK3A, GSK3B, GTF2F1, HIPK1, HIPK2, HIPK3, IGF1R, IKBKB, IKBKE, ILK, IRAK1, IRAK4, ITK, JAK1, JAK2, JAK3, KDR, KSR2, LATS1, LATS2, LRRK2, MAP2K1, MAP2K2, MAP2K4, MAP2K6, MAP2K7, MAP3K1, MAP3K10, MAP3K11, MAP3K2, MAP3K20, MAP3K3, MAP3K5, MAP3K6, MAP4K1, MAP4K5, MAPK1, MAPK10, MAPK11, MAPK15, MAPK3, MAPK7, MAPK8, MAPK9, MAPKAPK2, MAPKAPK5, MARK1, MARK2, MARK3, MARK4, MELK, MST1, MYLK, MYLK2, NEK1, NEK11, NEK2, NEK6, NEK9, NLK, OSR1, PAK1, PAK2, PAK3, PAK4, PASK, PBK, PDGFRA, PDGFRB, PDK1, PDK2, PHKG1, PINK1, PKD1, PKD2, PKN1, PKN3, PLK1, PLK2, PLK3, PLK4, PRKACA, PRKACB, PRKCA, PRKCB, PRKCD, PRKCE, PRKCG, PRKCI, PRKDC, PRKG1, PRKG2, PRKX, PTK2, RAF1, RIPK1, RIPK2, ROCK1, ROCK2, RPS6KA2, RPS6KA3, RPS6KA4, RPS6KA5, SGK1, SGK3, SIK2, SLK, SMG1, SRPK1, SRPK2, STK10, STK11, STK17B, STK24, STK25, STK26, STK3, STK38L, TAF1, TBK1, TEC, TEK, TESK1, TGFBR1, TGFBR2, TIE1, TLK1, TNIK, TP53RK, TSSK2, TSSK3, TSSK4, TTBK1, TTK, TXK, UHMK1, ULK1, ULK3, VRK1, VRK2, WNK1, WNK4, YES1, ZAP70

Column: 13742_2015_57_MOESM4_ESM.xlsx-Data4-3-Data_4-3_List_of_kinase_groups_and_families
Genes (256): AAK1, ACVR1, ACVR1B, ACVR1C, ACVR2A, ACVR2B, ALK, AMHR2, ATM, ATR, AURKB, AURKC, BAZ1B, BCKDK, BLVRA, BMPR1A, BMPR1B, BMPR2, BRD4, BRSK1, BRSK2, CAMK1G, CAMK2A, CAMK2B, CAMK2D, CAMK2G, CAMKK1, CAMKK2, CASK, CDC42BPG, CDC7, CDK1, CDK10, CDK11A, CDK11B, CDK14, CDK16, CDK19, CDK2, CDK20, CDK3, CDK4, CDK5, CDK6, CDK7, CDK8, CDK9, CDKL5, CHUK, CILK1, CIT, CLK1, CLK2, CLK4, CSF1R, CSK, DAPK1, DAPK2, DAPK3, DCLK1, DMPK, DYRK1A, DYRK1B, DYRK2, DYRK3, EGFR, EIF2AK1, EIF2AK2, EIF2AK3, EIF2AK4, ERBB2, ERBB3, ERBB4, FGFR1, FGFR2, FGFR3, FGFR4, FLT1, FLT3, FLT4, FRK, GCK, GRK1, GRK2, GRK3, GRK4, GRK5, GRK6, GSK3A, GSK3B, GTF2F1, HIPK1, HIPK2, HIPK3, IGF1R, IKBKB, IKBKE, ILK, IRAK1, IRAK2, IRAK3, IRAK4, ITK, JAK1, KDR, KSR1, KSR2, LATS1, LATS2, LIMK1, LIMK2, LRRK1, LRRK2, MAP2K1, MAP2K2, MAP2K3, MAP2K4, MAP2K5, MAP2K6, MAP2K7, MAP3K1, MAP3K10, MAP3K11, MAP3K13, MAP3K2, MAP3K20, MAP3K3, MAP3K4, MAP3K5, MAP3K6, MAP3K9, MAP4K1, MAP4K5, MAPK1, MAPK10, MAPK15, MAPK3, MAPK7, MAPK8, MAPK9, MAPKAPK2, MAPKAPK5, MARK1, MARK2, MARK3, MARK4, MATK, MELK, MLKL, MST1, MYLK, MYLK2, NEK1, NEK11, NEK2, NEK6, NEK9, NLK, OSR1, PAK1, PAK2, PAK3, PAK4, PAK5, PAK6, PASK, PBK, PDK1, PDK2, PHKG1, PINK1, PKD1, PKD2, PKDCC, PKN1, PKN2, PKN3, PLK1, PLK2, PLK3, PLK4, PRKACA, PRKACB, PRKCA, PRKCB, PRKCD, PRKCE, PRKCG, PRKCI, PRKG1, PRKG2, PRKX, PTK2, RIPK1, RIPK2, RIPK3, RIPK4, ROCK1, ROCK2, RPS6KA2, RPS6KA3, RPS6KA4, RPS6KA5, RPS6KB2, RSKR, SGK1, SGK2, SGK3, SIK2, SLK, SMG1, SRPK1, SRPK2, SRPK3, STK10, STK11, STK17A, STK17B, STK24, STK25, STK26, STK3, STK38L, STK39, TAF1, TBK1, TEC, TEK, TESK1, TESK2, TGFBR1, TGFBR2, TIE1, TLK1, TLK2, TNIK, TNNI3K, TP53RK, TSSK2, TSSK3, TSSK4, TTBK1, TTK, TXK, UHMK1, ULK1, ULK2, ULK3, VRK1, VRK2, VRK3, WNK1, WNK3, WNK4, YES1, ZAP70

Column: 13742_2015_57_MOESM4_ESM.xlsx-Data4-3-Unnamed_1
Genes (372): AAK1, ABL1, ABL2, ACVR1, ACVR1B, ACVR1C, ACVR2A, ACVR2B, ACVRL1, AKT1, AKT2, AKT3, ALK, AMHR2, ARAF, ATM, ATR, AURKA, AURKB, AURKC, BAZ1B, BCKDK, BCR, BLK, BLVRA, BMPR1A, BMPR1B, BMPR2, BMX, BRAF, BRD4, BRSK1, BRSK2, BTK, BUB1, CAMK1, CAMK1G, CAMK2A, CAMK2B, CAMK2D, CAMK2G, CAMK4, CAMKK1, CAMKK2, CASK, CDC42BPA, CDC42BPB, CDC42BPG, CDC7, CDK1, CDK10, CDK11A, CDK11B, CDK14, CDK16, CDK19, CDK2, CDK20, CDK3, CDK4, CDK5, CDK6, CDK7, CDK8, CDK9, CDKL5, CHEK1, CHEK2, CHUK, CILK1, CIT, CLK1, CLK2, CLK4, CSF1R, CSK, CSNK1A1, CSNK1A1L, CSNK1D, CSNK1E, CSNK1G1, CSNK1G2, CSNK2A1, CSNK2A2, DAPK1, DAPK2, DAPK3, DCLK1, DMPK, DYRK1A, DYRK1B, DYRK2, DYRK3, EEF2K, EGFR, EIF2AK1, EIF2AK2, EIF2AK3, EIF2AK4, EPHA1, EPHA10, EPHA2, EPHA3, EPHA4, EPHA5, EPHA6, EPHA7, EPHA8, EPHB1, EPHB2, EPHB3, EPHB4, EPHB6, ERBB2, ERBB3, ERBB4, FER, FES, FGFR1, FGFR2, FGFR3, FGFR4, FGR, FLT1, FLT3, FLT4, FRK, FYN, GRK1, GRK2, GRK3, GRK4, GRK5, GRK6, GSK3A, GSK3B, GTF2F1, HASPIN, HCK, HIPK1, HIPK2, HIPK3, IGF1R, IKBKB, IKBKE, ILK, INSR, IRAK1, IRAK2, IRAK3, IRAK4, ITK, JAK1, JAK2, JAK3, KDR, KIT, KSR1, KSR2, LATS1, LATS2, LCK, LIMK1, LIMK2, LMTK2, LRRK1, LRRK2, LYN, MAP2K1, MAP2K2, MAP2K3, MAP2K4, MAP2K5, MAP2K6, MAP2K7, MAP3K1, MAP3K10, MAP3K11, MAP3K12, MAP3K13, MAP3K14, MAP3K2, MAP3K20, MAP3K3, MAP3K4, MAP3K5, MAP3K6, MAP3K7, MAP3K8, MAP3K9, MAP4K1, MAP4K2, MAP4K3, MAP4K5, MAPK1, MAPK10, MAPK11, MAPK12, MAPK13, MAPK14, MAPK15, MAPK3, MAPK4, MAPK6, MAPK7, MAPK8, MAPK9, MAPKAPK2, MAPKAPK5, MARK1, MARK2, MARK3, MARK4, MATK, MELK, MERTK, MET, MKNK1, MKNK2, MLKL, MOK, MOS, MST1R, MTOR, MUSK, MYLK, MYLK2, NEK1, NEK11, NEK2, NEK6, NEK9, NLK, NTRK1, NTRK2, NUAK1, NUAK2, OXSR1, PAK1, PAK2, PAK3, PAK4, PAK5, PAK6, PASK, PBK, PDGFRA, PDGFRB, PDK1, PDK2, PDK3, PDK4, PDPK1, PHKG1, PIM1, PIM2, PIM3, PINK1, PKDCC, PKMYT1, PKN1, PKN2, PKN3, PLK1, PLK2, PLK3, PLK4, PNCK, PRKAA1, PRKAA2, PRKACA, PRKACB, PRKCA, PRKCB, PRKCD, PRKCE, PRKCG, PRKCH, PRKCI, PRKCQ, PRKCZ, PRKD1, PRKD2, PRKD3, PRKDC, PRKG1, PRKG2, PRKX, PRP4K, PTK2, PTK2B, PTK6, RAF1, RET, RIPK1, RIPK2, RIPK3, RIPK4, ROCK1, ROCK2, RPS6KA1, RPS6KA2, RPS6KA3, RPS6KA4, RPS6KA5, RPS6KB1, RPS6KB2, RSKR, SGK1, SGK2, SGK3, SIK1, SIK2, SLK, SMG1, SRC, SRPK1, SRPK2, SRPK3, STK10, STK11, STK16, STK17A, STK17B, STK24, STK25, STK26, STK3, STK38, STK38L, STK39, STK4, STK40, SYK, TAF1, TBK1, TEC, TEK, TESK1, TESK2, TGFBR1, TGFBR2, TIE1, TLK1, TLK2, TNIK, TNK2, TNNI3K, TP53RK, TRPM6, TRPM7, TSSK2, TSSK3, TSSK4, TTBK1, TTK, TTN, TXK, TYK2, UHMK1, ULK1, ULK2, ULK3, VRK1, VRK2, VRK3, WEE1, WNK1, WNK3, WNK4, YES1, ZAP70
